Paper: PMC3328093
Gene lists read by software from the paper's tables and supplementary files (Rummagene). Names were converted to human gene symbols, whatever the organism studied; row order is not kept.

Column: v1.xml-Table_1-Gene
Genes (12): ESR1, INHBA, CYP19A1, FST, ESR2, AR, CYP17A1, CYP11A1, INHA, FSHR, PCNA, INHBB
